Paper: PMC5708161
Source: Rummagene, which extracts columns of genes from supplementary tables. Genes are given as human symbols even where the study used another organism, and not in the table's order.

Column: 406_2017_808_MOESM1_ESM.docx-0-TS_neurotransmitter-related_candidate_genes; 406_2017_808_MOESM1_ESM.docx-5-TS_neurotransmitter-related_candidate_genes
Caption: Supplementary material 1 (DOCX 153 kb)
Genes (7): DRD2, GABRA2, HDC, HRH3, MAOA, SLC1A1, TPH2

Column: 406_2017_808_MOESM1_ESM.docx-1-Gene
Caption: Supplementary material 1 (DOCX 153 kb)
Genes (31): ANKK1, BCL11A, BTBD9, CNTNAP2, COL27A1, COMT, DLGAP1, DLGAP3, DRD2, FERMT3, GABRA2, GRM5, HDC, HRH3, HTR2C, LRRC7, MAOA, ME3, NECTIN1, PARD3B, PICALM, POLR3B, POU1F1, SLC1A1, SLC27A2, SLC6A3, SLITRK1, STIP1, TAF1C, TBCD, TPH2

Column: 406_2017_808_MOESM1_ESM.docx-4-Gene
Caption: Supplementary material 1 (DOCX 153 kb)
Genes (10): BTBD9, CNTNAP2, COMT, DLGAP3, DRD2, HDC, HTR2C, SLITRK1, TBCD, TPH2

Column: 406_2017_808_MOESM1_ESM.docx-6-Gene_name
Caption: Supplementary material 1 (DOCX 153 kb)
Genes (14): BCL11A, CNTNAP2, COL27A1, DLGAP1, FERMT3, GRM5, LRRC7, ME3, PARD3B, PICALM, POLR3B, POU1F1, STIP1, TAF1C
